Paper: PMC6117967
Source: Rummagene, which extracts columns of genes from supplementary tables. Genes are given as human symbols even where the study used another organism, and not in the table's order.

Column: 12967_2018_1605_MOESM3_ESM.xlsx-Sheet1-Gene_refgene
Caption: In total, 1**3**  Additional file 3: Table S2. List of variant annotation information
Genes (30): MYH6, EYA4, ACTN2, TTN, TNNT2, KLF10, TNNC1, BAG3, PSEN2, MYBPC3, PRKAG2, RBM20, TNNI3, NDUFV2, JPH2, SLC25A4, CAVIN4, LAMA4, VCL, NEBL, DSG2, PSEN1, LMNA, MYL3, TMPO, SCN5A, MYH7, MYPN, TPM1, DSP

Column: 12967_2018_Article_1605.nxml--Gene
Caption: We analyzed **1**  Pathogenic or likely pathogenic variants identified by cardiomyopathy NGS panels in this studyLMNAMYBPC3MYH7MYL3PRKAG2SLC25A4TMPOTNNC1TNNI3TTN
Genes (10): TNNI3, MYH7, TNNC1, MYBPC3, TMPO, LMNA, MYL3, PRKAG2, TTN, SLC25A4

Column: 12967_2018_Article_1605.nxml--Mutation_1
Caption: We analyzed **1**  Pathogenic or likely pathogenic variants identified by cardiomyopathy NGS panels in this studyLMNAMYBPC3MYH7MYL3PRKAG2SLC25A4TMPOTNNC1TNNI3TTN
Genes (5): VCL, RBM20, MYBPC3, PRKAG2, BAG3

Column: 12967_2018_Article_1605.nxml--Mutation_2
Caption: We analyzed **1**  Pathogenic or likely pathogenic variants identified by cardiomyopathy NGS panels in this studyLMNAMYBPC3MYH7MYL3PRKAG2SLC25A4TMPOTNNC1TNNI3TTN
Genes (5): SCN5A, VCL, LAMA4, MYPN, PSEN2
